Paper: PMC6303374
Gene lists read by software from the paper's tables and supplementary files (Rummagene). Names were converted to human gene symbols, whatever the organism studied; row order is not kept.

Column: 41467_2018_7875_MOESM8_ESM.xlsx-Supp_Fig_6-BIO_REP_2
Caption: WT VRN2-GUS. Scale bar in (i), 500 μm. Source data are provided as a **Source Data file**  Source Data File
Genes (19): F2, ELSPBP1, F11, F7, C6orf47, F12, ATP5PF, GPANK1, F3, F10, F8, F5, BAG6, ARHGEF15, MSH5, WHR1, F9, CLIC1, PRB3
